Paper: PMC12362783
Gene lists read by software from the paper's tables and supplementary files (Rummagene). Names were converted to human gene symbols, whatever the organism studied; row order is not kept.

Column: ADVS-12-e01916-s002.xlsx-data_network-GeneName_node1; ADVS-12-e01916-s002.xlsx-data_network_annotation-Genes
Genes (1060): DDB2 UNG H2AC6 MED1 LIG3 IP6K2 MED14 WDHD1 ERI2 PIF1 SCG5 H2AZ2 PDS5B ARRB1 WEE1 HRAS FH MMS19 GPS1 YWHAB KDM1B NCDN PLAT UNC119B PUM3 ADIPOR2 CBX5 MAPK8 STUB1 PTPN1 RNF4 GNA14 RRM2 MDM2 HTRA2 YWHAG CCNG1 SDF4 PDIA6 LYN ERCC5 GNAQ HSP90AB1 BMPR1A DBF4 TRPM1 MYO6 AURKA TRIP13 PCNA SMARCC1 SMARCAD1 NEK11 WDR33 UBE3A DNMT1 PDGFB POLQ IRAK1 KHDRBS1 MYC MALT1 H2AC20 ACSL6 CALR ULK1 CREB1 MYCBP2 SNRPA RBM14 ZWILCH LONP2 PTPN22 CASP3 GOT1 CIZ1 SCAP HDAC2 H1-5 XRCC2 MAD2L1 STRN3 EYA2 CKAP5 FOXN3 ABL1 ADAMTS13 PSMD10 RNGTT MSH6 C6 SLC30A9 ABCC5 DIAPH1 NEIL3 TAF1 KRT1 SOCS6 MSH2 STAT3 CDK1 ATXN1 SOCS5 SYNGR1 RMI1 RBBP7 RAD51AP1 SMC6 NR2C1 ERCC8 XRRA1 CCN2 AP2A1 MPP1 PRKCQ TFG ART4 SRF KNL1 GATA6 NR0B1 AQP1 HEMK2 MIER1 TCF7L2 IL1A AKAP8 YWHAQ RACGAP1 NUP85 CCDC14 DDB1 TAB2 HSPA8 COPS5 CASP2 FOXO4 NRG1 CD46 PSMC5 VPS54 HSP90B1 RAD51D NEDD4 CALD1 GTF2I H2AC4 HMMR ERCC6 CHD4 SAP18 UBE2V2 LMNB1 ANXA7 DRD1 ILK RAD18 BAX ABRAXAS1 MED6 TOP1 SMC1A IRS2 ARPC5 FEN1 HTATSF1 MBIP RAD23A GTF2H4 H2AX CLOCK NTHL1 BCL6 MAT2A TP53 DMAP1 BLM FANCI SMC5 POT1 INTS13 MAP3K1 SOCS7 S100A11 PLK1 PRIMPOL BIRC5 FER KLKB1 SMC3 HACD3 CUL5 AP2A2 TERF1 INPPL1 MLH1 DGCR8 PPP1R9B TOP3A ERCC6L2 RUVBL1 SMC4 NRAS SHC1 EBAG9 XRCC1 TARDBP TGFB3 HBP1 TOPBP1 MCM6 CACYBP C1S FANCG CEBPG ITGA2 CBLB CASP1 SMARCD3 NF2 HSPA4 CXCL10 ADD1 C1QB MCM7 FYRD1 ADAM10 ATRX RAD51C MRPS35 CHD7 OGA ASF1B DYRK2 TTC4 HERC2 RFC3 ELF1 H2AC11 ACTL6A H1-2 PPT1 CREBBP HUWE1 PARP2 SOCS1 APH1A AGO2 GRB10 CNOT12 CLTC SH2B2 ORC4 TIPARP DTL GAB1 FADS1 SMAD4 VPS4B HSPD1 IBTK TERF2IP MDC1 PIK3R3 ORC5 RXRA MNAT1 INHBB GCG CHTF18 RPN2 DGKZ POLR2B NIPBL YTHDC2 SYK XRCC4 MSH3 XAB2 LZIC PLOD3 TINF2 TMEM161A FANCD2 MAP4K5 TOP2B EIF2B3 CCDC88A FBXO31 APH1B KRT14 H3-3A H4C1 PTPRA GTF2H1 CDKN1A WDR5 CCNE2 TNKS2 ALKBH2 DNAJB6 AKT1 PEX14 BCL2 MAP3K13 GTF2H2 PGAP2 LRP1 PCSK9 TP53BP1 EIF2AK3 EYA4 MORF4L2 AIDA HSP90AA1 RAD1 C5 NCOA3 CFHR5 ELP1 PTPRF PDPK1 H1-3 PLA2G1B HIVEP1 HIPK2 ARMC10 SMAD2 SUPT7L KIN HDAC5 CAPN2 AXIN1 WRNIP1 TRIM13 DLD GREM1 RFC5 COPS3 TGFB1 CTSV CR2 LBR CAPN10 TMEM97 CNOT4 TCF3 IFNG NOG KMT2E USF1 CFD TOP2A MEN1 COL1A1 XRCC6 RSF1 PSEN2 WNT16 FBXO4 TXNL1 USP28 UACA FANCL HDAC9 ECT2 PURA TAF5L GSK3B NUP62 SH2D1A EMSY TIPIN MRPS9 ACD ADD2 CUL4B RAD9A ERCC1 RBL2 SAFB CPE SRSF5 DCLRE1A TDP2 ATR PSRC1 F7 KMT2D ARPC2 MTDH ZBTB14 MRPS26 FBH1 SOX30 MCM5 RIF1 TTL SCARB1 MIPEP TSG101 CIRBP WNT3A RBBP4 RFX5 KNTC1 ALKBH8 PMS1 H1-0 REN C4BPA CCNE1 DKC1 TRIM23 ORC2 SMARCA4 NEFL ZSCAN4 ERC1 EZH2 CHEK2 PRIM2 CDC123 POLE EDF1 MDM4 KIF20B ATP6AP2 TRAF6 DAG1 AKAP1 F11 PTPRC XPC TDP1 BCL2L11 SOCS2 DICER1 EPB41 PTCH1 SLC2A8 ERCC2 MORC3 RAD21 BUB3 LIG4 GLRX3 CHAF1B GTF2E1 IRS1 DFFA CUL1 SLC11A2 TRIM21 MLH3 CRYAA EIF2A HMGB2 NCBP1 FOXM1 ESCO1 RFWD3 TRAPPC13 CDK6 BRAF ERBB3 SRSF10 H2AC18 APC BAIAP2 NOL8 PTPN11 SHPRH SIRT1 PRKCD LONP1 MAP3K2 TNKS POLD2 PRKCA GTPBP4 BAZ1B MCM2 APOH RPS6KB1 PDGFA PRMT7 TRIM38 DHX15 ZNF367 C1QA FABP3 SCARA3 GGH PRSS12 RNASEH1 RAD51B ITGB3 FSBP SETDB1 BRD7 SMARCD1 C3 ADRB3 PARP4 PGGT1B ERN1 PLK4 MCM3 PPAT TERF2 H2AC12 IL6R RAD54B USP7 BORA EIF2S1 ELAVL1 JADE1 IKBKB LIPA ATRN EED RPA2 TOPORS NPPC PPP2R5C APOBEC1 BRD4 MUTYH TICRR KAT2B BRCA2 CD44 HCLS1 XIAP EIF2B2 HSPA1L STRBP H3-5 STAT5A CCDC66 YWHAZ PIK3R4 STAT6 TPR IGF1 A2M PRMT5 ADAMTS3 CDT1 HPF1 FZR1 NABP2 PDGFRB SHQ1 HDAC1 MCM9 ZNF106 UBE2B PCSK7 CASP8 RECQL POLB RAD50 IKBIP RINT1 TICAM1 WRN MSI1 RAD51 UBE2N ENPP7 CTC1 RNF8 DCUN1D3 CUZD1 TCERG1 NAE1 H2AC21 CIAO1 PCSK6 TRRAP ROCK1 VLDLR POLG TGFBR1 DNAJC2 SMG6 ESR1 TLE5 BARD1 NBN GPAM IL12A PHLDA3 CTR9 ADNP UVRAG EI24 AP3D1 DCLRE1C BACE2 TNFSF11 VPS72 EYA3 FANCM TFAM HINFP ATP2C1 ATRIP KLK6 DNAJA3 PRP4K PRKDC EXO1 SEC11A PML POLD1 C8G BCAR1 IFI16 REV3L CDC23 CDC16 PARP1 RNF40 NGF RPA1 BUB1B BRCC3 CLSPN CHFR APPL1 MTOR STAT5B MC4R SIRT3 PTGES3 LIN9 SPCS2 DVL1 NR4A3 ART5 PRKCI URI1 UBE4B FANCA GRB14 SIRT2 TDG ART3 PTPN3 FURIN TMX1 SUPT16H TRAF4 RRP8 PDCD7 TTC5 NPM1 SUMO1 MIF ZW10 QSER1 SFPQ SOCS3 PRDX3 FXR1 HEATR1 SORBS1 MAP3K20 ASCL1 ATF1 ACSL5 NASP ADRB2 P2RX7 IMMP2L MTM1 ERCC3 ACACA TRIM24 FYN ZNF202 CHEK1 TYMS CTCF IGF1R TSC2 DNA2 NEIL1 RAD17 XPA L3MBTL2 BDP1 SPP1 MID1 SFN RUVBL2 NCSTN RNF168 TUT4 CNN2 STRA8 TBCE POLD3 OPN3 EEF1D TIMELESS NEK4 DLG1 UBE2C TRAF1 LIG1 TAOK3 TAF2 MKKS NUP205 EEF1E1 ATMIN MED19 HIPK1 NCOR1 MCM4 LDLRAP1 INIP UBE2A JUN BCCIP TRIB3 PRKCZ NONO MAPK1 RAD52 RNF20 TRAF2 H3C15 YWHAH UHRF1 CTNNA1 PCSK1 PDGFRA BNIPL NME6 MRPS11 PHIP TOP1MT KAT5 EPB41L5 GNA11 FXN PRMT6 F12 IL1B RECQL5 LCK CFI EIF2B1 RB1 POLR2D GNA15 CHUK SMARCA1 EIF4G2 VRK1 XRCC5 TRDMT1 NF1 CTNNB1 CHD1 SSRP1 TRAF5 SLC12A2 H2AZ1 TMEM8B SERPINB9 SMARCA5 SIN3A PAK2 VCAM1 PNKP GATA4 LUC7L3 DYNC1LI1 SERPING1 POLR2H DNMT3B CENPF GCLC HAT1 RPA3 TP63 HMGB1 CCNT2 CORO1A CELF2 BCL3 CDK2 SIRT6 MCM8 RIPK2 PTPN2 AURKB HDAC3 GEN1 PRPF19 MACROH2A1 MTA2 IQCB1 MSH5 GPX1 AKR1C1 STAT1 CCL2 SETX POLH PES1 FANCB KPNA2 HNRNPDL GTSE1 DLGAP5 STAG2 TK1 NSD2 PSEN1 CAV1 ITCH CHD1L RPL14 RFC2 XRN2 UIMC1 INTS3 UHMK1 CFB BABAM1 USP1 CRYAB TFDP1 ATM CDCA8 RPS3 CCNO AP2B1 FANCF TEP1 GNB1 JAK2 MBD4 MPG PMS2 RPAIN LDLR EYA1 ERCC4 KRAS ATXN3 CASK ANAPC10 PSIP1 RPA4 SERPINH1 GNB4 DNTT JPT2 TP73 TMEM209 PAK1 XPO5 TSC1 CD38 STXBP4 PRMT3 LTA4H CASP7 RBL1 HDAC4 SLK RBP4 BCLAF1 WRAP53 EIF2AK4 H3C1 CD74 GRB2 DHCR24 BUB1 PARG NEMF UBA3 CRKL PRKAR2B FOXO1 CDC7 UBR5 GHR ESCO2 GMNN ENO1 VCP TFRC RTEL1 SMC2 NDC80 RFC4 POLE2 RECQL4 HNRNPD NDUFS3 TSR1 DSCC1 JMY CUL3 CUBN EIF2B5 ADIPOR1 LRPAP1 BLTP1 RBBP5 CDC6 ARHGEF11 PPP2CA TAF4 CBX3 IFT172 PIK3R1 HUS1 H2AC25 CDK13 IFT88 PRMT8 RP1 BABAM2 FKBP1A SPCS3 ORC1 POLA1 TTF1 DUT PPARG NCAPD3 TRPM7 CUL4A CENPE RBBP8 AIFM1 ZWINT MDFIC TSN MAP3K4 PRKRA NHEJ1 FBXW7 KDM1A POLA2 CCNB1 RAN FAN1 MACF1 SUZ12 CHAF1A MCM10 CEP63 CDC45 TIPRL ROCK2 MRE11 RBM38 GTF2H3 CBFB FLVCR1 ANKRD28 CAT NCAPG2 CYB5R4 CTNNBIP1 BRIP1 VTN LATS1 ING4 PPM1G APBB1 MTBP RFC1 SEH1L GINS2 EP300 CCNA2 PLD1 SOCS4 PDE3B TEX15 USP10 RAD23B TRPV4 PARP3 P4HB GTF2A2 BRCA1 GINS1 CYLD AHSG STK11 C2CD3 KRT19 E2F1 ZNF354A RTN4 ASH2L PCSK2 FHAD1 APTX KRIT1 XRCC3 THRAP3 NEIL2 RAD54L C1R HMGB3 TERT UHRF2 AKT2 MASP2 ERBB2 TFAP4 TRIM28 COG7 UBE2L3 ORC3 AEN INSR RICTOR PRKAR1A REV1 NCAPD2 CASP6 MAP2K1 CHD2 TRIM37 DVL2 KIF11 DERL1 CLN3 AKTIP PTPRK TLK1 DHX9 POLR2A MAP3K7 EREG C2 DISP1 FOXP3 SP100 HTT SPRTN KPNA1 TTK
